Paper: PMC8584576
Source: Rummagene, which extracts columns of genes from supplementary tables. Genes are given as human symbols even where the study used another organism, and not in the table's order.

Column: jcm-10-05027.nxml--Unnamed_0
Caption: **Table 2**  Displays the mean values, standard deviation and range for each analyte in pg/mL for normal subjects, patients with osteoarthritis, compared to patients with controlled rheumatoid arthritis and active rheumatoid arthritisProteinIGFBP-3MMP-2MMP-3MMP-1MMP-8IGFBP-4IL-4IL-1raIL-18G-CSFIL-2IL-15IL-7IL-1bIL-6TNF-α
Genes (12): IGFBP3 IGFBP4 IL15 IL18 IL1RN IL2 IL4 IL6 IL7 MMP2 MMP3 MMP8
